Gene lists read by software from the paper's tables and supplementary files (Rummagene). Names were converted to human gene symbols, whatever the organism studied; row order is not kept.

Genes (754): AAGAB, AAMP, AAR2, AATF, ABHD17B, ABHD2, ABHD3, ABHD4, ABHD5, ABL2, ACD, ADNP2, AEBP2, AFAP1L1, AFF4, AHI1, AHR, AIRIM, ALKBH1, ALKBH3, ALKBH6, AMBRA1, AMMECR1, AMMECR1L, AMN1, ANAPC11, ANAPC13, ANAPC16, ANGPTL4, ANKRD10, ANKRD39, ANKRD52, AP4B1, AP5M1, AP5Z1, APBA2, APBB1, APEX2, APP, ARID4B, ARL14EP, ARL5A, ARMC5, ASB3, ASB6, ASB7, ASH1L, ASNS, ASPHD1, ASXL2, ATF6B, ATF7IP, ATG12, ATG13, ATP6AP2, ATPSCKMT, AZI2, BACH1, BAZ2B, BBS2, BBS4, BCL10, BCL6, BCOR, BDNF, BDP1, BEND3, BMAL1, BMS1, BNC1, BRAP, BRAT1, BRD2, BTBD1, BTBD10, BTBD8, BTRC, BUB1, BUB1B, BUD23, BUD31, C10orf88, C11orf96, C14orf119, C18orf21, C19orf47, C19orf53, C2orf42, C6orf89, CACFD1, CALCOCO2, CASP2, CASP8AP2, CBX6, CCDC106, CCDC112, CCDC137, CCDC149, CCDC32, CCDC71, CCDC77, CCDC82, CCDC85B, CCDC97, CCNB1, CCNC, CCND3, CCNDBP1, CCNE1, CCSAP, CCZ1B, CDC123, CDC20, CDC25B, CDC42SE1, CDC45, CDC6, CDC73, CDK17, CDK4, CEBPA, CEBPB, CENATAC, CENPE, CENPH, CEP57L1, CEP68, CEP78, CERK, CETN3, CFAP298, CHD7, CHEK1, CHST10, CHST11, CIAO2B, CILK1, CKS2, CLK3, CLP1, CLTCL1, CNOT6, CNOT8, COA1, COMMD4, COP1, COQ10B, COX19, CPAP, CRCP, CREB3L2, CREB5, CRNKL1, CRY2, CRYBG3, CTC1, CTNNAL1, CTU2, CUEDC2, CUL9, CWC25, CYTH2, DCAF13, DCAF5, DCAF7, DCUN1D5, DDX24, DDX47, DDX49, DDX55, DDX56, DGKD, DHDDS, DHPS, DHX33, DHX8, DIS3L, DMAP1, DNAAF2, DNAJA1, DNAJB2, DNAJB5, DNAJB6, DNAJC18, DNTTIP2, DPH1, DPH2, DROSHA, DSTYK, DTL, DUSP10, DUSP23, DVL2, DYRK2, EAF1, EAPP, ECD, ELL2, ELP4, EPC2, EPHA4, ESS2, ETNK1, ETS1, ETV5, EXT2, FAIM, FAM111B, FAM117B, FAM168A, FAM219A, FAM222B, FAR1, FBXO11, FBXO21, FBXO28, FBXO3, FBXO34, FBXO6, FBXO7, FEM1B, FER, FOXJ3, FRG1, FTL, FUOM, GABARAPL1, GABARAPL2, GATA2, GATAD1, GDF15, GEM, GEMIN7, GFPT2, GGA2, GHITM, GINS3, GLUL, GMNN, GNAS, GNB5, GNL2, GON4L, GPATCH2, GPBP1, GPN2, GPN3, GPRASP2, GRB10, GRPEL2, GSE1, GSTM4, GTF2B, GTF2IRD1, GTF3C1, GTF3C3, GTPBP4, GZF1, HAUS1, HAUS6, HAUS7, HDAC5, HERC1, HERC3, HERC5, HERC6, HLA-B, HLA-E, HLA-F, HMCES, HMG20B, HMGCS1, HMGXB3, HMOX1, HSCB, HSF2, HSPB8, HSPH1, HYCC2, ICE1, IFNGR1, IFRD2, IFT38, IFT43, IFT46, IFT52, IFT56, IKZF5, IL17RA, IL4R, INO80B, INPP5F, INTS11, INVS, IP6K1, IRAK3, IREB2, IRF2BP2, IRF9, ISG20, ITGA6, ITM2B, ITM2C, JAK1, JMJD1C, JUNB, KANSL1, KANSL2, KAT5, KAT6A, KAT7, KATNA1, KATNBL1, KATNIP, KBTBD4, KCTD10, KCTD13, KCTD2, KCTD3, KCTD5, KDM2A, KDM3A, KDM4A, KDM5A, KDM5B, KDM5D, KDM6B, KEAP1, KHNYN, KIAA0930, KICS2, KIF18B, KIF1A, KIF20B, KLF13, KLF16, KLHDC10, KLHDC2, KLHL11, KLHL18, KLHL20, KLHL21, KLHL24, KLHL25, KLHL30, KMT5A, KMT5B, L3MBTL2, LBH, LCMT2, LGALS8, LIN37, LIPG, LLPH, LMO4, LMTK2, LRIF1, LRP10, LRP12, LRR1, LRRC41, LRRC42, LSM11, LTV1, MACIR, MACO1, MACROD2, MAD2L1BP, MAEA, MAFF, MAFG, MAFK, MAGED1, MAGED2, MAGED4, MAML1, MAP2K7, MAP4K2, MARCHF6, MARK4, MAU2, MCL1, MCRS1, MED17, MED19, MED26, MED27, MED31, MED6, MEF2A, MEF2D, METTL13, METTL2B, MID1IP1, MIER2, MIER3, MIMS1, MIS18BP1, MITD1, MKLN1, MKRN1, MLF2, MLH1, MLPH, MORF4L1, MRPS24, MSX2, MTMR4, MTO1, MTRR, MUL1, MUS81, MYC, MYO10, MYSM1, MZT2B, NAA20, NARF, NAT1, NBPF10, NBR1, NCDN, NDFIP1, NEDD4L, NEK4, NET1, NFAT5, NFIL3, NFKBIA, NFKBIL1, NGDN, NICOL1, NKIRAS1, NKIRAS2, NLGN2, NMRAL1, NOCT, NOL7, NOP53, NOSIP, NPAT, NPHP3, NPTX2, NR1H2, NSA2, NSL1, NSMCE1, NSMCE2, NSMCE3, NSUN6, NUAK1, NUFIP1, NUSAP1, OBI1, ODF2L, OGFOD2, ORC6, OS9, OSBPL2, OTUD5, PACC1, PAF1, PARP10, PCGF3, PCGF6, PCLAF, PCNX1, PDCD2, PDCD7, PDE8A, PDRG1, PDZRN3, PEG10, PER1, PFKFB3, PHF13, PHF20, PHLDA2, PHRF1, PIAS1, PIAS3, PIGP, PIMREG, PINX1, PIP5K1A, PJA1, PJA2, PLAAT3, PLAT, PLEKHM1, PLEKHM3, PLPPR4, PLRG1, PMF1, PNMA1, POC1B, POC5, PODXL, POGK, POLA2, POLK, POLL, POLR1D, POLR2A, POLR2C, POLR2G, POLR2J, POLR3D, PPM1K, PPP2R3C, PPP6C, PRELID3B, PRPF18, PRR14L, PSMB1, PSMB4, PSMB7, PSMC3IP, PSMD8, PTGS2, PTPN3, PUSL1, PYROXD1, QSOX1, RABGEF1, RAD51, RAPGEF6, RASSF1, RBBP8, RBIS, RBM42, RBM47, REST, RFX7, RGPD5, RHBDD2, RHOB, RHOD, RIC8B, RIN2, RIOK2, RIOK3, RLF, RLIG1, RMC1, RMI1, RNASEH2C, RNF10, RNF115, RNF145, RNF149, RNF168, RNF169, RNF216, RNF6, ROGDI, RORA, RPAP1, RPF1, RPP21, RRAD, RRP36, RSL24D1, RTF2, RTL8C, RUSC2, S100PBP, SACK1G, SANBR, SBNO1, SCNM1, SDE2, SEC14L1, SELENOS, SERINC1, SF3B6, SFR1, SHKBP1, SHOX, SHQ1, SIK2, SIRT6, SKA2, SLBP, SLC20A1, SLC35H1, SLC38A9, SLC3A2, SLC6A6, SLC71A2, SLU7, SLX9, SMCR8, SMURF1, SNIP1, SNRK, SNRNP27, SNRNP48, SNX14, SOX13, SOX7, SPART, SPOP, SPRY4, SPRYD3, SPTY2D1, SREBF1, SREBF2, SRXN1, STARD4, STK17B, STK35, STX11, SUCO, SUPT20H, SUPT3H, SUPT4H1, SUPT6H, SUPT7L, SYF2, SYT11, TAF11, TAF13, TAF1B, TAF9, TBC1D7, TBC1D9, TBX3, TCF4, TCHP, TDG, TDP2, TDRP, TELO2, TEPSIN, TERF1, TERF2IP, TET3, TFDP2, TFIP11, TFPT, TGS1, THADA, THAP11, THAP5, THEMIS2, THUMPD2, TIFA, TIMELESS, TIMP1, TMEM135, TMEM248, TMEM59, TNFAIP1, TNFRSF10A, TNFRSF10B, TNFRSF8, TOB2, TOM1L1, TOR1AIP2, TP53, TP53INP2, TPX2, TRAF7, TRAFD1, TRAK2, TRIM11, TRIM23, TRIM26, TRIM44, TRIM62, TRIM68, TRIP12, TRO, TSC22D3, TSEN34, TSPYL4, TTC14, TTC27, TTC38, TTC4, TTF2, TTI2, TXNL4B, TYW1, TYW3, UBALD1, UBOX5, UBR3, UCK1, UCKL1, ULK1, UPF3A, USB1, USP11, USP19, UTP11, UTP23, UTP3, UXT, VEGFA, VGLL4, VPS72, WBP2, WDCP, WDR24, WDR45, WDR54, WDR83, WEE1, WHAMM, WHR1, WWC2, WWP2, WWTR1, YJU2B, YPEL3, YPEL5, YY1AP1, ZBED6, ZBTB1, ZBTB11, ZBTB17, ZBTB20, ZBTB33, ZBTB40, ZC3H3, ZCRB1, ZDHHC20, ZFAND3, ZFAND6, ZFP36, ZFY, ZNF148, ZNF217, ZNF24, ZNF274, ZNF275, ZNF277, ZNF281, ZNF316, ZNF367, ZNF407, ZNF444, ZNF503, ZNF507, ZNF526, ZNF593, ZNF622, ZNF644, ZNF703, ZNF787, ZNFX1, ZNHIT1
Column: pnas.2001887117.sd01.xlsx-Dataset_S1C_K-means_clusters-Unnamed_15

Genes (561): ABCC1, ABCC3, ABLIM3, ACAN, ACAP3, ACOX2, ACTA2, ACTB, ACTBL2, ACTN1, ACTN4, ACVR1, ADAM12, ADAM33, ADAM9, ADAMTS1, ADD1, ADD3, ADGRA2, ADH1B, ADIRF, AGRN, AIDA, ALCAM, ALDH1A1, ALPK2, ANAPC1, ANAPC4, ANO6, APCDD1, APOB, APPL2, ARHGAP10, ARHGAP18, ARHGAP22, ARHGAP35, ARHGAP5, ARHGDIB, ARMC9, ASPN, ATP10A, ATP2B1, ATP2B4, ATP8B2, B4GALT7, BCAM, BET1L, BHMT, BICC1, BIRC5, BRCA2, C11orf68, C1orf198, C4B, CACNA1C, CALD1, CALHM5, CAMK2N2, CAP2, CAV1, CBARP, CCDC80, CCDC9B, CD151, CD248, CD59, CD81, CD99, CD99L2, CDC42EP1, CDC42EP2, CDC42EP3, CDH11, CDH13, CEMIP, CENPL, CEP112, CERCAM, CFH, CHRM2, CHST14, CIBAR1, CKAP2L, CKS1B, CLIC3, CLIC4, CLMP, CNN1, CNN2, CNN3, CNTNAP1, COBLL1, COL11A1, COL12A1, COL14A1, COL16A1, COL18A1, COL1A1, COL1A2, COL2A1, COL3A1, COL4A1, COL5A1, COL5A2, COL5A3, COL6A1, COL6A2, COL8A1, COLEC12, COPZ2, CORIN, COTL1, CPM, CRABP2, CREB3L1, CRIM1, CRIP1, CRMP1, CRTC2, CRTC3, CSRP1, CSRP2, CTDSPL, CTHRC1, CUEDC1, CXCL12, CYB5R1, DAAM2, DAB2, DAD1, DCAF16, DCBLD1, DCLK2, DCN, DENND2A, DENND2B, DLC1, DNAJB4, DNAJC25, DPYSL2, DPYSL3, DSE, DSTN, DYNC2I1, DYNLT3, ECE1, EDA2R, EEF2K, EFEMP1, EFEMP2, EFHD1, EFNB1, EFNB2, EHD2, ELN, EMILIN1, EMP3, EPS8, ERBIN, EVI5L, EVL, F2R, F3, FABP4, FAM114A1, FAM89B, FARP1, FAS, FAT3, FAT4, FBLIM1, FBLN1, FBLN2, FBLN5, FBN1, FBN2, FBXO4, FCGRT, FCHSD1, FERMT2, FHL1, FHL2, FHOD3, FILIP1L, FLNA, FMN2, FN1, FNBP1, FRMD4A, FRMD6, FSCN1, FSTL1, FZD1, FZD2, FZD7, G2E3, GAB2, GAS1, GAS6, GGT5, GJA1, GJC1, GLG1, GLT8D1, GNA11, GNA12, GNAQ, GPC1, GPC6, GPR161, GPR176, GPX4, GPX8, GREM1, GULP1, GYPC, H1-1, H1-10, H1-2, H1-3, H1-5, H2AC21, HDAC7, HFE, HGFAC, HNMT, HOXA13, HRH1, HSD17B6, HSPB6, HSPG2, IFITM3, IFT140, IFT80, IGFBP4, IGFBP7, IKBKE, IL6ST, ILK, IMPA2, INHBA, INO80D, INPP5A, IQGAP3, IRAG1, ITGA1, ITGA11, ITGA3, ITGA4, ITGB1, ITGB4, ITGBL1, ITIH3, JAG1, JCAD, JPH2, KCNN3, KDELR3, KIF15, KIF20A, LAMA2, LAMA4, LAMC1, LASP1, LATS1, LAYN, LDHA, LIMA1, LIMCH1, LIMD2, LIMS1, LIMS2, LIX1L, LMAN2L, LMCD1, LMO7, LMOD1, LNPEP, LOX, LOXL1, LOXL2, LOXL3, LPP, LRIG3, LRP1, LRP6, LRRFIP1, LTBP1, LTBP2, LTBP4, LUM, LXN, MAB21L1, MACF1, MAP1B, MAP1LC3A, MAP3K20, MAP6, MARCKS, MARVELD1, MASP1, MBOAT2, MDFIC, MEGF6, MELTF, MFAP2, MICAL1, MME, MOXD1, MRAS, MRC2, MT1E, MT2A, MXRA5, MYH11, MYH9, MYL6, MYL9, MYLK, MYO15A, MYPN, NAALADL2, NACC1, NACC2, NAV3, NCK1, NDC80, NECTIN2, NECTIN3, NEDD4, NEGR1, NEK7, NEXN, NFIA, NFIX, NHERF2, NHSL2, NID1, NID2, NNMT, NOTCH2, NOTCH3, NPR2, NPTN, NR2F2, NRP1, NRP2, NT5DC2, NTN4, NUDT1, NUF2, NXN, OLFML3, OXTR, P4HA2, P4HA3, PACS1, PALLD, PAPPA, PAPSS2, PARVA, PBLD, PBX3, PCDH18, PCDHGB5, PCDHGC3, PCOLCE, PDCD1LG2, PDCD4, PDE1C, PDE5A, PDGFRA, PDGFRB, PDLIM2, PDLIM5, PDLIM7, PEAR1, PHLDA3, PHLDB1, PHLDB2, PHPT1, PKM, PLAC9, PLCB4, PLCD3, PLEKHA5, PLEKHA6, PLEKHO2, PLPP3, PLS3, PLSCR4, PLXNA1, PLXNB1, PLXNB2, PLXND1, PNKD, PNPLA6, PODN, POLG2, POLR2M, POTEI, PPFIBP2, PPP1R12B, PPP1R13L, PPP1R9B, PPP2R5E, PRKACA, PRKAR1A, PRKD1, PRRX1, PTK7, PTN, PTPN13, PTPN14, PTPRM, PXDN, QSOX2, RAF1, RALGPS2, RAP2B, RAP2C, RCN3, RECK, RFTN1, RGL2, RHBDF1, RHBDF2, RHOBTB3, RHOQ, ROBO1, RRAS, SBF2, SCUBE3, SDC1, SDC2, SDC3, SDCCAG8, SELENOH, SEMA3C, SEMA3D, SEMA5A, SEPTIN11, SEPTIN7, SERF2, SERP1, SFRP1, SGCB, SGCD, SGCE, SH3BGRL, SH3BP4, SH3GL1, SH3RF3, SHOC2, SHROOM2, SHROOM3, SIDT2, SIPA1L1, SLC16A7, SLC2A10, SLC35F5, SLC38A4, SLC44A1, SLC8A1, SLC9A7, SLIT2, SLIT3, SNPH, SNX18, SORBS2, SP100, SPARC, SPC24, SPC25, SPEG, SPPL2A, SRGAP1, SSH1, SSPN, STARD13, STAT2, STING1, SUGP2, SULF1, SULF2, SVEP1, SYNC, SYNPO, SYNPO2, SYPL2, TAB2, TAGLN, TAGLN2, TBC1D17, TBC1D2, TCEAL3, TCF4, TEAD1, TENM2, TFPI, TGFB1I1, TGM2, THBS1, THBS2, THSD4, THY1, TINAGL1, TMEM119, TMEM200A, TMEM219, TMEM263, TMSB10, TNC, TNFAIP8, TNFRSF11B, TNS1, TNS2, TOX, TP53BP1, TPCN1, TPM1, TPM2, TPM3, TPM4, TRAF5, TRHDE, TRIO, TRPM7, TSC22D2, TSPAN5, TTYH3, TUBB2A, TUBB4A, TUBB4B, TUBB6, TXNIP, UACA, UBASH3A, UNC5B, USP53, UTRN, VAMP4, VAMP5, VASN, VCAM1, VCAN, VCL, VGLL3, VSIR, WNK1, WNT5A, WNT5B, WWC3, XYLT1, ZBTB47, ZCCHC24, ZEB1, ZNF22, ZNF362, ZNF773, ZYX
Column: pnas.2001887117.sd01.xlsx-Dataset_S1C_K-means_clusters-Unnamed_17

Genes (1585): A2M, AAK1, AARS1, ABCF1, ABI1, ACAT1, ACBD3, ACIN1, ACLY, ACO2, ACOT7, ACSL3, ACTB, ACTBL2, ACTC1, ACTL6A, ACTN1, ACTN4, ACTR1A, ACTR2, ACTR3, ADAR, ADD1, ADD3, ADRM1, ADSS2, AFP, AGA, AGFG1, AGL, AGO1, AGO2, AGO3, AHCY, AHNAK, AHSA1, AIFM1, AIMP1, AIMP2, AIP, AKAP12, AKAP13, AKAP8, AKAP8L, ALCAM, ALDH16A1, ALDH1L2, ALDH7A1, ALDH9A1, ALDOA, ALDOC, ALOX12B, ALYREF, AMOTL2, AMPD2, ANKFY1, ANKRD11, ANLN, ANP32A, ANP32B, ANPEP, ANTXR1, ANXA1, ANXA11, ANXA2, ANXA4, ANXA5, ANXA6, ANXA7, AP2B1, AP2M1, APEH, APMAP, APOB, APOD, ARCN1, ARF4, ARFGAP1, ARFGAP2, ARFGAP3, ARFIP1, ARHGAP17, ARHGDIA, ARHGEF10, ARHGEF2, ARHGEF40, ARHGEF7, ARID1A, ARMC9, ARPC1A, ARPC1B, ARPC2, ARPC3, ARPC4, ARPC5, ARSA, ASAH1, ASAP1, ASPH, ASPSCR1, ATAD3A, ATG3, ATIC, ATL3, ATOSB, ATP1A1, ATP1B3, ATP2A2, ATP2B1, ATP2B4, ATP5F1A, ATP5F1B, ATP5F1C, ATP5F1D, ATP5MF, ATP5PO, ATP6V1A, ATP6V1B2, ATP6V1G1, ATXN2, ATXN2L, AXL, AZGP1, B2M, BABAM1, BAG2, BAG3, BAG4, BAG6, BASP1, BCL9L, BCLAF1, BIN1, BIRC6, BLMH, BOD1L1, BRD8, BSG, BTF3, C1QBP, C1orf198, C1orf35, C4B, C8orf33, CAD, CALD1, CALM1, CALML3, CALR, CALU, CAMK2D, CAND1, CANX, CAP1, CAP2, CAPG, CAPN1, CAPN2, CAPNS1, CAPRIN1, CAPZA1, CAPZA2, CAPZB, CARM1, CARS1, CASK, CAST, CAT, CAV1, CAVIN1, CAVIN3, CBR1, CBX1, CC2D1A, CCAR1, CCAR2, CCDC50, CCDC6, CCDC80, CCN1, CCN2, CCND3, CCT2, CCT3, CCT4, CCT5, CCT6A, CCT7, CCT8, CD109, CD248, CD276, CD2BP2, CD44, CD59, CD81, CD99, CDC37, CDC42EP1, CDC42EP4, CDC5L, CDH11, CDH13, CDH2, CDKN2AIP, CDSN, CDV3, CEP170, CEP250, CERCAM, CFH, CFL1, CHCHD2, CHD4, CHERP, CHLSN, CIAO2B, CIRBP, CKAP4, CKAP5, CLCC1, CLEC3B, CLIC1, CLIC4, CLINT1, CLIP1, CLIP2, CLNS1A, CLPTM1, CLTA, CLTB, CLTC, CLU, CMBL, CNDP2, CNN1, CNN2, CNN3, CNOT12, CNOT2, CNPY2, CNPY3, COL11A1, COL12A1, COL16A1, COL18A1, COL1A1, COL1A2, COL2A1, COL3A1, COL4A1, COL4A2, COL5A1, COL5A2, COL6A1, COL6A2, COL6A3, COLGALT1, COPA, COPB1, COPB2, COPG1, COPS8, CORO1B, CORO1C, CPA4, CPEB2, CPNE1, CPNE3, CPSF1, CPSF6, CPSF7, CPT1A, CREB1, CREB3L2, CRIM1, CRNN, CRTAP, CRYAB, CSDE1, CSE1L, CSNK2A1, CSNK2A2, CSNK2B, CSPG4, CSPP1, CSRP1, CSRP2, CST6, CSTF2T, CTNNA1, CTNNB1, CTNND1, CTPS1, CTSB, CTSL, CTSZ, CTTN, CTTNBP2NL, CUTA, CYB5A, CYB5B, CYB5R3, CYFIP1, DAB2, DAG1, DARS1, DAZAP1, DBN1, DBNL, DCAF7, DCTN1, DCTN2, DDB1, DDOST, DDX1, DDX17, DDX19B, DDX21, DDX39B, DDX3X, DDX3Y, DDX41, DDX42, DDX46, DDX5, DDX6, DENND1A, DFFA, DHCR24, DHX15, DHX9, DIP2B, DKC1, DKK3, DLD, DLG1, DLST, DMAP1, DMBT1, DNAH8, DNAJA1, DNAJB1, DNAJB11, DNAJB2, DNAJB4, DNAJB6, DNAJC10, DNAJC13, DNM2, DNTTIP1, DOCK7, DPF2, DPT, DPYSL2, DPYSL3, DSTN, DUT, DYNC1H1, DYNC1I2, DYNC1LI1, DYNC1LI2, DYNLRB2, DYNLT1, DYRK1A, DYSF, E4F1, ECE1, ECH1, ECM1, ECPAS, EDC4, EEA1, EEF1A1, EEF1B2, EEF1D, EEF1G, EEF2, EFHD1, EFTUD2, EHBP1L1, EHD1, EHD2, EHD4, EHMT1, EHMT2, EID1, EIF2A, EIF2S1, EIF2S2, EIF2S3, EIF3A, EIF3B, EIF3C, EIF3D, EIF3F, EIF3G, EIF3H, EIF3I, EIF3J, EIF3K, EIF3L, EIF4A1, EIF4B, EIF4E, EIF4EBP1, EIF4G1, EIF4G2, EIF4H, EIF5A, EIF5B, ELAVL1, ELMO2, ELOB, ELOC, EMC7, EMD, EMILIN1, ENAH, ENDOD1, ENG, ENO1, ENPP1, EP400, EPB41, EPB41L2, EPC1, EPC2, EPN1, EPPK1, EPRS1, EPS15, EPS15L1, EPS8, ERAP1, ERBIN, ERGIC1, ERH, ERLIN1, ERO1A, ERP29, ESD, ESYT1, ESYT2, ETF1, ETFA, EWSR1, EZR, F5, FABP5, FADS2, FAF2, FAM114A1, FAM120A, FAM168A, FAM168B, FAP, FARP1, FASN, FAU, FBLIM1, FBLN1, FBLN2, FBN2, FBRS, FBXO3, FBXO7, FERMT2, FGFR4, FH, FHL1, FHL2, FHL3, FIP1L1, FKBP10, FKBP15, FKBP9, FLII, FLNA, FLNB, FLNC, FN1, FN3KRP, FOSL2, FOXK1, FRMD4A, FSCN1, FSTL1, FTH1, FTL, FUBP1, FUBP3, FUS, FXR1, FXR2, FYCO1, G3BP1, G3BP2, G6PD, GADD45A, GADD45B, GALC, GALNT2, GANAB, GAPDH, GART, GATAD2A, GATAD2B, GBA1, GBE1, GDI2, GFPT1, GGCT, GIGYF2, GIT1, GIT2, GJA1, GLB1, GLG1, GLS, GLUD1, GNAI2, GNAS, GNS, GOLGA3, GOLGA5, GOLIM4, GON7, GOPC, GORASP2, GPD2, GPNMB, GRB2, GREM1, GRN, GRWD1, GSN, GSPT1, GSR, GSTP1, GTF2F1, H1-0, H1-10, H1-3, H1-5, H2AJ, H2BC18, H4C1, HADHA, HAL, HBA1, HBB, HCFC1, HDAC1, HDAC2, HDAC4, HDAC5, HDAC7, HDAC9, HDGF, HDGFL2, HDLBP, HELZ, HERC4, HERPUD1, HEXB, HEXIM1, HGS, HIF1A, HK1, HLA-A, HLA-C, HMGA2, HMGB1, HMGCS1, HNRNPA0, HNRNPA1, HNRNPA2B1, HNRNPA3, HNRNPAB, HNRNPD, HNRNPDL, HNRNPF, HNRNPH1, HNRNPH2, HNRNPH3, HNRNPK, HNRNPL, HNRNPM, HNRNPR, HNRNPU, HNRNPUL1, HNRNPUL2, HP1BP3, HS1BP3, HSD17B4, HSP90AA1, HSP90AB1, HSP90B1, HSPA13, HSPA1B, HSPA1L, HSPA2, HSPA4, HSPA5, HSPA6, HSPA8, HSPA9, HSPB1, HSPB8, HSPD1, HSPE1, HSPH1, HTATSF1, HTRA2, HUWE1, HYOU1, IARS1, ICAM1, ID3, IDH1, IFI16, IFIT1, IFIT2, IFIT3, IFNGR1, IGF2BP2, IGF2BP3, IGF2R, IGFBP7, IGLL5, IKBIP, IL6ST, ILF2, ILF3, ILK, IMPDH2, INF2, INO80, IQGAP1, IRF2BPL, IRS1, IRX2, ITGA1, ITGA3, ITGA5, ITGAV, ITGB1, ITIH2, ITIH3, ITPRID2, ITSN1, JPT1, JUN, JUNB, KANK2, KARS1, KCMF1, KHDRBS1, KHSRP, KIAA1217, KIAA1614, KIF2A, KIF5B, KIRREL1, KLC1, KLC2, KLF4, KLF9, KNOP1, KNSTRN, KPLCE, KPNA1, KPNA2, KPNA4, KPNB1, KRABD3, KTN1, LAMB1, LAMB2, LAMC1, LAMP1, LAMP2, LAMTOR5, LANCL1, LAP3, LARP1, LARP4, LARP4B, LARP7, LARS1, LASP1, LDHA, LDHB, LEMD2, LEMD3, LETM1, LGALS1, LGALS3, LGALS3BP, LGMN, LIMA1, LIMCH1, LIMD1, LIN7C, LMAN1, LMAN2, LMNA, LMNB1, LMNB2, LMO7, LNPEP, LOX, LOXL1, LPP, LRP1, LRP10, LRRC47, LRRC59, LRRFIP1, LRRFIP2, LSM12, LSS, LTF, LUZP1, LYZ, M6PR, MACF1, MAGED1, MAGED2, MAGED4, MAP1A, MAP1B, MAP4, MAP7D1, MAPRE1, MARCHF7, MARCKS, MAST4, MAT2A, MATR3, MAVS, MBOAT7, MCAM, MCM2, MCM3, MCM6, MCM7, MCRIP1, MDC1, MDH1, MDH2, MEA1, MEAK7, MED1, MED12, MED15, MED25, MED8, MEGF6, METAP2, MFGE8, MIA3, MIDEAS, MINDY2, MINK1, MLEC, MLF2, MLKL, MMP14, MMP2, MN1, MOV10, MPDZ, MPRIP, MPZL1, MRC2, MRGBP, MRPL32, MSN, MSRB3, MT-CO2, MTA2, MTDH, MTHFD1, MTMR3, MTMR4, MTPN, MTREX, MUCL1, MVP, MX1, MXRA7, MYCBP2, MYDGF, MYH10, MYH11, MYH14, MYH9, MYL12B, MYL6, MYL9, MYLK, MYO1C, MYO1E, MYO5A, MYO6, MYO9A, MYO9B, MYOF, NACA, NAGK, NANS, NAP1L1, NAP1L4, NARS1, NASP, NAV2, NCAPD3, NCCRP1, NCEH1, NCK1, NCK2, NCLN, NCOR1, NCSTN, NDRG1, NDUFS1, NDUFV2, NDUFV3, NEDD1, NEDD8, NEK9, NELFE, NEXN, NFAT5, NHERF1, NHERF2, NIBAN1, NIBAN2, NIPBL, NME1, NME2, NMT1, NNT, NOMO2, NONO, NOP56, NPEPPS, NPM1, NPTN, NQO1, NQO2, NRP1, NSFL1C, NSUN2, NUCB1, NUCB2, NUCKS1, NUCLEOLIN, NUDT1, NUDT5, NUFIP2, NUMA1, NUMB, NUP155, NUP214, NUP35, NUP98, OGDH, OGFR, OPTN, OSBP, OSBPL3, OSBPL8, OSER1, OTUD5, P3H1, P3H2, P3H3, P3H4, P4HA1, P4HA2, P4HB, PA2G4, PABPC1, PABPC4, PABPN1, PACSIN2, PACSIN3, PAICS, PALLD, PALM2AKAP2, PALS1, PANK4, PARD3B, PARK7, PARP1, PARP4, PARVA, PAWR, PBDC1, PBXIP1, PCBP1, PCBP2, PCDHGC3, PCMT1, PCNA, PCNP, PCOLCE, PCYOX1, PDAP1, PDCD6IP, PDE12, PDGFRA, PDGFRB, PDIA3, PDIA4, PDIA6, PDLIM1, PDLIM2, PDLIM4, PDLIM5, PDLIM7, PDS5A, PDS5B, PDXDC1, PDXK, PEBP1, PEF1, PEPD, PFDN2, PFDN4, PFKP, PFN1, PFN2, PGAM1, PGD, PGK1, PGM1, PGRMC1, PGRMC2, PHAX, PHB2, PHGDH, PHLDA2, PHLDB1, PHLDB2, PHLPP1, PICALM, PIP, PITRM1, PJA2, PKM, PLBD2, PLCG1, PLD3, PLEC, PLEKHA4, PLEKHA5, PLEKHO2, PLIN3, PLOD1, PLOD2, PLOD3, PLP2, PLS3, PLXNA3, PLXNB2, PML, POF1B, POFUT2, POLDIP2, POLR1A, POLR1G, POLR2A, POLR2C, POM121, POP1, PPA1, PPFIBP1, PPIA, PPIB, PPM1G, PPP1CA, PPP1CB, PPP1R12A, PPP1R12C, PPP1R13L, PPP1R18, PPP1R7, PPP2CB, PPP2R1A, PPP6R1, PPT1, PQBP1, PRCC, PRDX1, PRDX2, PRDX3, PRDX4, PRDX6, PREP, PRKAA1, PRKAR1A, PRKAR2A, PRKCA, PRKCSH, PRKDC, PRMT1, PRP4K, PRPF19, PRPF4, PRPF6, PRPF8, PRPS1, PRR4, PRRC1, PRRC2A, PRRC2B, PRRC2C, PSAP, PSMA1, PSMA2, PSMA3, PSMA4, PSMA5, PSMA6, PSMA7, PSMB1, PSMB2, PSMB3, PSMB4, PSMB5, PSMB6, PSMB8, PSMB9, PSMC1, PSMC2, PSMC3, PSMC4, PSMC5, PSMC6, PSMD1, PSMD11, PSMD12, PSMD14, PSMD2, PSMD3, PSMD4, PSMD7, PSMD8, PSMD9, PSME3IP1, PSMG1, PSPC1, PTBP1, PTCD3, PTGS2, PTK7, PTMS, PTPN12, PUF60, PUM1, PURA, PXN, PYGO2, PYM1, QSER1, RAB10, RAB11B, RAB11FIP5, RAB14, RAB1A, RAB1B, RAB21, RAB2A, RAB5C, RAB7A, RAB8A, RAB8B, RABEP1, RAC1, RACK1, RAD23B, RAD52, RAMAC, RAN, RANBP1, RANBP3, RANBP9, RANGAP1, RAPH1, RARS1, RBBP4, RBBP6, RBBP7, RBFOX2, RBM10, RBM12, RBM14, RBM15, RBM17, RBM25, RBM3, RBM39, RBM4, RBM8A, RBMS1, RBMS2, RBMX, RBPMS, RCN1, RCN2, RCN3, RDX, RECQL, RERE, RETREG2, RFX7, RFXAP, RILP, RIN1, RING1, RND3, RNF2, RNF20, RNH1, RNMT, RNPS1, ROCK2, RPA1, RPL10, RPL10A, RPL11, RPL12, RPL13, RPL13A, RPL14, RPL15, RPL17, RPL18, RPL18A, RPL19, RPL21, RPL22, RPL23, RPL23A, RPL24, RPL26, RPL27, RPL27A, RPL28, RPL29, RPL3, RPL31, RPL32, RPL34, RPL35, RPL36, RPL37A, RPL39, RPL4, RPL5, RPL6, RPL7, RPL7A, RPL8, RPL9, RPLP0, RPLP1, RPLP2, RPN1, RPN2, RPS10, RPS11, RPS12, RPS13, RPS14, RPS15, RPS15A, RPS16, RPS17, RPS18, RPS19, RPS2, RPS20, RPS21, RPS23, RPS24, RPS25, RPS26, RPS27, RPS28, RPS3, RPS3A, RPS4X, RPS6, RPS6KA3, RPS6KB1, RPS7, RPS8, RPS9, RPSA, RPUSD2, RRAS, RRBP1, RTCB, RTN4, RTRAF, RUVBL1, RUVBL2, RYBP, S100A11, S100A4, S100A6, SAFB, SAP30BP, SARNP, SART1, SART3, SBSN, SCAF8, SCAMP3, SCARB2, SCYL2, SDCBP, SDF2, SDF4, SDHA, SDHB, SEC13, SEC16A, SEC22B, SEC23A, SEC23B, SEC23IP, SEC24A, SEC24B, SEC24C, SEC24D, SEC31A, SEL1L, SEPTIN7, SEPTIN9, SERBP1, SERINC1, SERPINB6, SERPINB7, SERPINC1, SERPINE2, SERPINH1, SET, SETD2, SF1, SF3A1, SF3A3, SF3B1, SF3B2, SF3B3, SF3B4, SF3B6, SFN, SFPQ, SFXN3, SGSH, SH3BGRL3, SH3BP4, SH3GL1, SH3PXD2B, SHMT2, SHROOM3, SKP1, SLAIN2, SLC12A4, SLC1A5, SLC20A2, SLC25A11, SLC25A3, SLC25A5, SLC25A6, SLC38A10, SLC38A2, SLC3A2, SLC4A1AP, SLC7A5, SMAP1, SMARCA4, SMARCA5, SMARCB1, SMARCC1, SMARCC2, SMARCD1, SMARCD3, SMARCE1, SMC1A, SMC2, SMC4, SMR3B, SMTN, SND1, SNRNP200, SNRNP70, SNRPA, SNRPA1, SNRPB, SNRPB2, SNRPD1, SNRPD2, SNRPD3, SNRPE, SNW1, SNX1, SNX18, SNX2, SNX9, SOD1, SORBS3, SP1, SPAG5, SPAG9, SPARC, SPATA13, SPATS2L, SPG11, SPTAN1, SPTBN1, SPTLC1, SQOR, SQSTM1, SRI, SRP14, SRP68, SRP72, SRPK2, SRPRB, SRRM1, SRRM2, SRRT, SRSF1, SRSF2, SRSF3, SRSF7, SS18, SSB, SSBP2, SSBP3, SSBP4, SSR1, SSR3, SSR4, SSRP1, STAM, STAM2, STAT1, STAT2, STAT3, STATH, STC2, STING1, STIP1, STK10, STMN1, STOM, STRAP, STRN3, STT3A, STT3B, STX4, SUB1, SUMF2, SUMO3, SUN2, SUPT16H, SUPT5H, SVIL, SYNC, SYNCRIP, SYNJ2, SYNPO, TACC1, TAF15, TAGLN, TAGLN2, TARDBP, TARS1, TAX1BP1, TBCB, TCEAL4, TCEAL5, TCOF1, TCP1, TERF2IP, TEX264, TFG, TFRC, TGFB1I1, TGIF1, TGOLN2, THBS1, THBS2, THOC2, THOP1, THRAP3, TIA1, TIAL1, TICAM2, TIMP1, TIMP2, TIMP3, TJP1, TJP2, TKT, TLE3, TLN1, TMED10, TMED2, TMED9, TMEM109, TMEM119, TMEM123, TMEM165, TMEM43, TMF1, TMPO, TMX1, TMX3, TNC, TNPO1, TNRC6A, TNRC6B, TNRC6C, TNS1, TNS2, TNS3, TOLLIP, TOM1, TOM1L2, TOR1AIP1, TOR1AIP2, TOR4A, TOX4, TP53BP1, TPBG, TPD52L2, TPI1, TPM1, TPM2, TPM3, TPM4, TPP1, TPP2, TPR, TPT1, TRA2B, TRAM1, TRERF1, TRIM21, TRIM25, TRIM27, TRIM28, TRIM3, TRIOBP, TRIP12, TRIP6, TRRAP, TSLIG3A, TSLIG3B, TSR1, TSSC4, TTC1, TUBA1B, TUBA4A, TUBB, TUBB2A, TUBB3, TUBB4B, TUBB6, TUFM, TXLNA, TXN, TXNDC5, TXNRD1, U2SURP, UACA, UBA1, UBAP2, UBAP2L, UBC, UBE2NL, UBE2V1, UBE4B, UBQLN2, UBQLN4, UBR1, UBR4, UBR5, UBXN4, UCHL1, UFD1, UFM1, UGDH, UGGT1, UGP2, UPF1, UQCRC1, UQCRC2, USO1, USP10, USP14, USP15, USP5, USP9X, UTRN, VAPA, VARS1, VASN, VASP, VAT1, VCL, VCP, VDAC1, VDAC2, VIM, VPS35, VTN, WARS1, WASF2, WASL, WBP2, WDR1, WDR26, WDR44, WDR5, WDR6, WDR82, WFS1, WIPF1, WIPF2, WIZ, WNK1, WTAP, XPNPEP3, XPO1, XRCC5, XRCC6, XRN2, YAP1, YARS1, YBX1, YBX3, YEATS4, YIPF3, YLPM1, YTHDF1, YTHDF2, YTHDF3, YWHAB, YWHAE, YWHAG, YWHAH, YWHAQ, YWHAZ, ZBTB21, ZC3H12C, ZC3H14, ZC3H15, ZC3H18, ZC3H4, ZC3H8, ZC3HAV1, ZCCHC3, ZCCHC8, ZFAND6, ZFP36L2, ZFP91, ZNF106, ZNF148, ZNF207, ZNF503, ZNF609, ZNF638, ZNF653, ZPR1, ZYX
Column: pnas.2001887117.sd02.xlsx-Dataset_S2-Gene_Symbol

Paper: PMC7414183 (part 3 of 3)
